Gene lists read by software from the paper's tables and supplementary files (Rummagene). Names were converted to human gene symbols, whatever the organism studied; row order is not kept.

Genes (6): KCNK18, KCNK2, KCNK3, KCNK5, KCNK7, KCNK9
Column: 424_2014_Article_1654.nxml--Channel_KO
Caption: K2P channels are directly sensitive to general anaesthetics, with the exception being weak inward-rectifier TWIK-**1**  Sensitivity of K2P knockout mice to anaesthetics and sedativesTASK-3TASK-1TASK-1/-3TASK-1/TASK-3 in cholinergic cells onlyTASK-2TREK-1TRESKKCNK7

Paper: PMC4428837
